Paper: PMC12538593
Gene lists read by software from the paper's tables and supplementary files (Rummagene). Names were converted to human gene symbols, whatever the organism studied; row order is not kept.

Column: jo5c01466_si_001.pdf-0-S24
Genes (5): FAU, RPS27, RPS25, RPS28, RPS26
